Paper: PMC12660833
Source: Rummagene, which extracts columns of genes from supplementary tables. Genes are given as human symbols even where the study used another organism, and not in the table's order.

Column: 41392_2025_2482_MOESM1_ESM.docx-0-MUC1-C
Genes (5): ARID1A, ISG15, MX1, OAS1, STAT1
